Gene lists read by software from the paper's tables and supplementary files (Rummagene). Names were converted to human gene symbols, whatever the organism studied; row order is not kept.

Genes (218): TLCD4, DCBLD2, MED12L, BUB1, DNAH14, PTPRA, DCUN1D4, BUB1B, EPB41L4A, VRK1, APLF, RBL1, ZNF418, KIAA1586, TFPI, DIPK2A, HMBS, ATRIP, CENPH, MCM4, SPTA1, ABCG2, ARHGAP11A, PCNT, FAM185A, TXNDC16, YY1AP1, ADAMTS3, TIPIN, AURKA, CCNB1, CCDC18, TOP2A, SLC22A23, MYO1D, JSRP1, HBA2, CDKN3, FMC1-LUC7L2, CCDC150, PHLPP2, INTU, SEC62, ACVR2A, KIF15, EPDR1, MLH3, MYH10, FAM114A2, POLE2, CNTLN, ZC3H6, NAALADL2, ARL13B, DOT1L, SLC45A4, CLEC16A, CENPF, MCM10, FANCL, MIPOL1, NCAPG, EMC3, CEP57L1, ANLN, ENKUR, MORC1, NEIL3, FLACC1, KIF14, P3R3URF-PIK3R3, RHOBTB3, OPHN1, RNF32, CDC25C, MASTL, MAGI2, ZNF577, LINGO3, DNAI4, RHAG, MAP3K7CL, CHEK1, GPLD1, AKAP7, MACO1, TLN2, PLCH1, IFT74, HBA1, CENPE, KLHDC1, DPF3, AK7, TNNC2, EGLN3, LIN9, POC1B, SELENOI, CAPRIN2, LNPK, GGNBP2, PMFBP1, CRPPA, KIF20B, CR1L, EPCAM, PHF7, PARPBP, RARS1, SMC1B, SKA1, AKR1E2, UGGT2, MKI67, HMMR, CCDC169, POLQ, IFT122, PAPSS1, C19orf33, HDGFL3, PUS7, CCDC169-SOHLH2, ABCB10, RAB23, TBC1D31, CCNE2, CCT2, ATF7IP2, RPA1, GOLGA1, SLC22A16, CCDC15, KPNA5, GAS2L3, KNL1, SPPL3, ANKRD13C, KIF11, PSD3, DNA2, NPR3, DEPDC1, SLC30A10, RELN, SLC25A21, ZNF175, TRAPPC3L, PLOD2, HBB, CCDC175, UBXN2A, TMEM232, ZBTB8A, TERF2, DMC1, SLC39A8, GINS1, ZKSCAN1, GYPA, ABCB5, CHEK2, ATP23, NRXN3, CENPK, ARHGAP42, SOX6, SLC9C1, LARP4, BRIP1, HACD1, LRRC37A3, SUCO, KIF23, PLS1, RBM33, DTL, CDC42BPA, DLGAP5, PLSCR4, STYK1, MYL12A, UBE2D2, NUSAP1, ABCC4, TRMT1L, CIT, RAD9B, VIP, SWT1, ESCO2, EZH2, FADS2, MROH8, STRN3, PRELID2, CNKSR3, SPC25, LY6G6F-LY6G6D, RUFY1, KIF4A, LRRC2, ANGPT1, CEP70, CDCA2, DIAPH3, CENPI, ZWILCH, TEX9, XIRP2, RANBP17, ZNF730, LARP1B, TCEANC, PDGFRA, TFRC, ASPM
Column: Table2.XLSX-yellow-SYMBOL
Caption: Click here for additional data file

Genes (36): CCNB1, EGLN3, MCM10, POLE2, CHEK1, MCM4, AURKA, DTL, CLEC16A, APLF, DOT1L, PDGFRA, EZH2, TERF2, MASTL, ATRIP, TIPIN, NEIL3, TOP2A, UGGT2, POLQ, CDC25C, RPA1, DNA2, SLC30A10, ATP23, TFRC, MLH3, PARPBP, DMC1, FANCL, RBL1, ESCO2, RAD9B, BRIP1, CHEK2
Column: Table4.XLSX-genes-gene; Table4.XLSX-genes-SYMBOL
Caption: Click here for additional data file

Genes (474): RPS3, ECHDC3, FHIP1B, AARSD1, RUBCN, WDR72, ARB2A, MANSC1, LDHB, ZFP36, EVI2B, RAPGEF1, SERPINA1, ANAPC11, TPP1, KIF1B, MCTP2, EEF1B2, G0S2, TMEM88, IRF2, PFDN2, ZNF746, CEACAM1, STK32C, ATP11A, RCOR1, LTF, CD24, SNRPD2, SLIT1, LYRM2, VWF, PARVB, RPL24, PHF12, IQSEC1, PTPRJ, ALK, CHPF2, SLC26A8, KCNE1, MSRA, ARHGAP29, CYP3A5, GNG2, PEG3, VPS37B, ERN1, SEMA4A, INTS3, IL18R1, ZNF609, INPP5D, HNRNPA0, MGAM2, CRISP3, TBKBP1, STK10, NHSL2, TIRAP, CD38, COL8A1, MCEMP1, TCEA3, STARD13, AOC3, CPE, MAML1, GIMAP7, MYADM, ENTHD1, RIPK3, CDA, MYH9, CMIP, LOC102724594, AGO1, CST7, IL1R2, ARHGEF11, ERBB4, ADAMTS2, CMTM1, SSB, FOXP4, KIAA0040, MRC1, DYSF, MGP, ACER1, C1RL, GAB2, AIP, SETD5, MAPK1IP1L, RPL23A, CENPO, LILRB2, CPD, FTH1, WWP2, RBM3, ZNF592, IQCH, NECAB1, ZNF607, RAC2, SIGLEC5, HNRNPA1L2, TRAPPC6A, EXOSC5, PER1, FSIP2, SEC16A, ID3, MRPL34, FAM219A, CEACAM4, SNAPC1, FYB1, OLR1, RUNX2, SMO, HINT1, DYNLRB1, PLXND1, CNTNAP3C, RMI1, MYO9B, PLK2, KLHDC1, EEF2, ABCA13, ZZEF1, A1BG, MARK2, LHX4, RPL37A, RAPGEFL1, WFDC1, F5, CAVIN1, RTN3, ROPN1L, ADTRP, ELN, ARFGEF3, NEDD9, ZNF319, RPS3A, KMT2D, SNRPF, IL1R1, CCDC39, DYNLT5, FLOT2, GPR141, FMNL1, ZNHIT6, RRP9, TP53I11, NCSTN, GRINA, GPC3, CAV1, LRRN1, CKAP4, CFAP54, RCN3, PFKFB2, CSMD3, NDUFA1, LSM4, S100A12, EFCAB13, EIF4EBP2, TET3, ELF4, RPL31, ESF1, SYNGAP1, RPL22L1, KLF7, TMEM184B, H6PD, AGPAT1, LASP1, LMOD1, GRIN2A, PYURF, PLAGL1, ADGRG3, XPO6, PTTG2, MEGF9, H3C12, RAB5C, ERBB3, CEACAM8, TEF, PGLYRP1, SLC24A4, PNPLA1, PIAS3, RETREG1, RPS29, MEF2D, NTRK3, COX6C, IRS2, SPIN3, ARID1A, ALDH1L2, S100A11, RPS6, ALPL, GPR84, FOSL2, SPTY2D1, PPP1R12B, FCAR, RPS4X, KCTD21, FGFR2, EIF3E, ANPEP, HP, PXN, KIF3C, GPER1, PTK2B, MAP3K3, CPEB3, ZDHHC19, UBE2R2, PMVK, ETV1, SDC1, MAPK14, TIMP1, CA4, ZMIZ1, FOXJ2, ARHGAP1, MAP2K6, PXK, RPL39, TAPBP, NAV3, CR1, HNRNPA1, DCAF7, CPSF7, MED26, BHLHA15, CCT2, CRISPLD2, AOC2, NANOG, TLN1, RPL26, MICAL1, BCL6, FAM53C, APOBEC3C, C5AR1, TMEM106A, IQCN, KPNA5, BPI, MED12, CAMP, LHFPL6, NFAM1, GMIP, C1QB, PPFIA1, PHACTR1, RPS27A, CSKMT, IL2RG, WDFY3, ITGA1, EID2, PAIP2B, NOG, ARMCX1, FBL, ANOS1, RPS15A, FKBP5, TADA3, CLTC, TEX9, IDS, MUC4, SSH1, HGF, H3-7, PCNX1, MMP9, RDH5, CNN2, ARPC4-TTLL3, SNX27, TRIM62, GPSM3, ZSWIM8, FAM168A, ABRAXAS1, MAPKAPK2, GATAD2B, ASPH, TANC2, DENND3, LOC124904411, UBR4, VPS13D, HRH2, MST1R, CERCAM, GALNS, SVIL, HOXB3, RPS20, PIK3R5, KIF21B, MBD6, DPY19L3, HBEGF, LCN2, SLC1A3, IKZF1, SERTAD2, LPAR2, LOC102723475, TM9SF2, IL17RA, ACVR2A, RPS18, SLCO4A1, TPST1, WDR89, HMBOX1, DNM2, CELF2, TCN1, BEND7, IFITM2, PEG10, ETV6, CD163, CLEC14A, PFKFB3, PRKACA, CARD6, STAT3, SLC12A6, BMX, DCTPP1, LATS2, RPL11, THBS1, PCBP2, CETN3, ELMO1, ABR, THOC6, TSPAN12, TLE3, NFIL3, PPP1R35, FIGN, FOXC1, CCDC69, SLIRP, CYSTM1, ACTB, PDLIM7, RPL35, INHBB, TMEM121B, ATG9A, SMDT1, SPRY3, CATSPERB, MET, ATP2C2, NOP53, HIPK2, EFCAB12, PFDN4, TTC27, RPL15, EEF1G, SF1, ALOX5AP, TRIB1, IGF1R, SIRPA, POMK, CARD8, B4GALT1, SPARCL1, FHIP2A, AKT3, ZFP92, PADI4, STS, ZNF727, EGFR, ANXA11, DAAM2, INHBA, SLC25A44, DAP, ZFY, ASS1, TMEM127, MAST3, RPL22, MGAM, WTIP, ATP2B4, PLPP3, C1orf35, RAP1GAP2, SP110, LAPTM5, TNFAIP3, RAP1GAP, HS1BP3, FZD4, ANKRD22, ST6GALNAC3, MAU2, RPL9, FAM241B, RAB5B, TLR5, POSTN, CBR3, TMT1B, SSTR3, PHC2, WASHC2C, WIPF2, CTDNEP1, KIR2DL3, WNK1, ZFAND3, VNN1, OLAH, NBEAL2, NEK6, PACS1, MAFB, CCNI, H1-6, SLC22A1, KRT10, RASGRP4, TGFA, RPS21, SF3A1, SCML1, ACOXL, B4GALNT2, NR2C2, IMP3, CREB5, SPINK2, ATXN1
Column: Table1.XLSX-S_Table_2-Supplementary_Table_2_Differentially_expressed_genes_between_cancer_and_normal_samples_of_the_training_dataset
Caption: Click here for additional data file

Genes (493): PFDN1, MTERF1, HNRNPDL, COQ3, MRPL21, RPL15, PPIH, MRPL32, H3C6, RRP36, ZNF418, ZDBF2, ATXN1, AGFG1, PPP1R2, CCT6A, DHX15, ZNF277, SSBP1, NDFIP1, DCAF13, LRRN3, MAPRE2, SEC14L2, TIGD7, EFNB1, NOSIP, SRP9, TOMM70, RPS3, ZNF234, TRUB1, PTPN13, RABEP1, SCML1, NIP7, UTP11, TMEM41B, SNRPD2, CWF19L1, TOP1MT, EIF2S3, PDCD4, REXO4, TIMP1, RFTN1, XPR1, MMP28, SELENOH, ZNHIT6, VASH1, FAM53B, ZNF709, HMGN1, UBE2G2, PPP6C, SYNJ2BP, WSB2, TRIAP1, ARPC5L, TMEM263, RAMAC, RPL23A, WDR74, PRKCB, TGDS, TMIGD2, FASTKD2, SERBP1, ZSWIM5, CBY1, MED26, TXK, EEF1E1, BHLHE40, CAMK4, MSL2, FRMD4B, SET, PMPCB, TOMM34, SLC25A1, UFL1, ARF4, SESN2, PIP4K2B, CHMP7, CD69, UTP6, OCRL, MRPS33, AGO1, ETS1, RPL22, RPS3A, LDB1, ZFP62, AHNAK, ATP5F1A, MCC, PLA2G4C, TRAPPC3L, BTAF1, TRMT10C, SLC16A10, UQCC4, KALRN, ALG5, C1QBP, RPF1, MPHOSPH10, ZNF789, FBXO4, TAB2, TIMM29, HSPE1, HNRNPA1, MTERF2, ZNF26, SH2D3C, EMG1, TRIP11, TCEAL3, NOG, RBM4, CFH, MEGF9, NPM1, MYO5A, CD164, OSTC, ARHGAP21, AGBL3, ZEB2, COX6C, RHPN1, CTDNEP1, ZNF572, DPH5, TAOK1, BTF3, LPCAT3, RPS6, NPM3, NOL11, HSF2, C1orf35, ACIN1, RPL35, FUBP1, SYT11, SMN1, PABPN1, KIF21A, HMCES, EID2, NDRG1, SUCLG2, NDUFA1, ZNF302, ZNF44, PDE7A, PLAGL1, ZNF514, P2RY11, TIMM8B, CEP290, RBM3, FBL, CBX3, RPF2, FBLN2, SNRPE, NCEH1, PSMC6, TOGARAM2, TNFRSF4, MBNL3, GTF3C5, TRPS1, MLF2, PM20D2, RPL31, TTLL3, IL10RA, F2R, TNFAIP8, PCNX3, NCBP2, ATP2B4, B4GALT4, ZNF646, TOMM22, ZBTB6, GSTK1, MRPL50, COX4I1, ILK, ZNF519, SERPINE2, THNSL1, SRSF5, SNRPF, STMN1, SKIC8, CRIP2, GNL3, HAVCR1, HNRNPR, XKRX, FH, ZNF22, TMED3, EIF3E, RTCB, LDHB, DOHH, PLCXD1, ZNF12, JUNB, DIAPH2, TPP1, PAAF1, RPS20, TM2D3, FECH, ZSWIM8, TMEM128, KATNIP, MRPS25, PYURF, MACROH2A2, BNIP3L, TARBP1, ZWINT, TATDN1, NUCKS1, DDX28, ZNF662, FTO, SFXN3, SCIN, GABPA, ZNG1B, CCDC43, PI4KA, VAPA, GIMAP7, ERCC6L, GNA13, ESR1, RPL13, PI4K2B, OCIAD2, CAPN2, NIFK, IRF8, CACYBP, TRMT1, NRCAM, TENT4B, ACTG1, SUSD6, RAP1GAP2, ABRACL, GOPC, PIM2, GGT7, DDIT4, EXOSC7, IL12RB1, FBXL6, SNRNP70, ZNF354C, NOP53, AKR1C3, MRFAP1L1, RSL24D1, ZBTB2, DENND4B, MYO3B, H1-2, RAB9A, CDS2, MRPL52, NME1, IMPDH1, PHGDH, ZNF627, PFN2, RPS27A, PEX3, SLC27A5, TDRD9, FARP2, ZNF256, RPL22L1, FANCF, DDX47, LMNA, ZNF329, TMEM101, RBM34, ZKSCAN3, TSHZ2, SAR1A, TPPP, LUC7L3, LILRA4, STX11, OXNAD1, ZBTB38, CCL5, RELT, HINT3, EIF4EBP2, LEPROTL1, BIN1, LSM6, GTPBP10, C14orf132, RPL11, DYNLRB1, DNPH1, GPRASP1, SH3BGRL3, DCAF15, PSMA2, SUB1, NME2, MRPS26, ZNF814, PIK3IP1, AIRIM, ZNF667, DUSP5, MED29, RETREG1, COA6, RC3H2, UBA5, DCTN4, LYSET, FAM193A, SARAF, OARD1, MOAP1, ANAPC16, TRMT112, H1-4, MYL12A, TOP2B, UTP18, ZNF121, PEF1, CBX1, MICU2, ZNF587B, ZNF101, MRPS23, CD8B2, SLC7A11, TIMM17A, RPL34, AP1AR, TBC1D10B, RPL37A, LDHA, FKBP14, EXT1, RPS4X, RC3H1, ZNF304, ZNF593, BCAS4, ATF7IP2, NADK2, ADH5, UQCRB, IGFBP3, CGAS, CD48, PAICS, POLR1F, POLG2, SLC41A3, TMEM134, AGMAT, RPL13A, TMEM218, PIAS1, ANXA1, MIF4GD, FZD3, RRN3, EIF4A2, HOOK1, GGNBP2, SPINK2, ITGA6, MRPS10, CEBPZ, METTL1, RPL10A, RANBP2, PRMT9, TAPBP, KCNA3, CIAPIN1, RRP8, RPL9, SHC1, RABGGTB, BEX4, CACHD1, CCR4, RNPEPL1, EEF1B2, NUCB2, CAPN1, KLF4, SMAD7, MB21D2, RASGRP2, PBX3, SBNO2, HNRNPA0, NDUFAB1, IMP3, SMKR1, FCGBP, METTL18, NUDT19, TMA7, RPAIN, FLNA, GPR68, EEF1A1, NHSL2, ADGRG3, TRAF3IP3, TMEM123, WDR89, NINJ2, GON7, HNRNPA1L2, RPL24, C16orf54, PPP2R5D, LSM12, GIMAP2, INPP4B, MAF, EEF1G, TIMM8A, ALKBH2, SRSF1, HPGD, NARS2, TSNAX, ITPR3, ESF1, DMAC1, RNFT1, NUDT16L1, PRDM10, AP1G2, BTG1, RALA, USP16, ANKRD46, PI16, SCCPDH, KCNMB4, AVPR1A, NDUFB5, CST7, PHAX, CLCF1, SERINC3, ATM, QTRT1, ZBTB7B, POLR1E, HSPD1, SLC39A10, NREP, HIPK2, FSBP, ANO6, CCT8, CD8B, UMPS
Column: Table1.XLSX-S_Table_4-Supplementary_Table_4_Genes_expressed_covarying_with_aging
Caption: Click here for additional data file

Genes (1222): FGFR2, ZNF570, DYNLT5, C8orf82, RPS3A, ZSWIM8, SLC24A4, NAALADL1, MRPL41, IQSEC1, ZFP36L1, USP22, CABLES2, NDEL1, UBR4, CYYR1, RFLNB, HS1BP3, PLK2, TBC1D2, PAK1, PRR13, TSR2, STK10, TPST1, CPNE2, GPR141, GEMIN2, DYSF, PIAS3, DDI2, YEATS4, HCFC1, HMGCS1, ERGIC1, RNASEK, DMKN, HGF, ATXN7, BEND7, TRIM25, KAZN, NCOA2, ENTR1, ADGRG3, IL18RAP, CMTM1, TMEM184B, NLGN3, TEX9, ARFGEF3, GBA1, ASPRV1, PNRC1, HINT1, SBF2, RIPK3, SIRPD, MAVS, MMP9, MBP, FAT3, ANKRD22, ERN1, REX1BD, LCN2, UBE2Z, DAPK2, SHH, MRPL34, KPNB1, C2orf15, OSTC, TAF11L5, STS, ZNF592, PROK2, SAMD4B, ENDOG, DNASE1, SORT1, TLR9, MRPS17, SLC60A1, TNRC18, SHLD2, SLCO3A1, PSMG1, ADAT2, SRPK1, ABRAXAS1, RUBCN, KCTD12, ID3, ZNF101, POMK, CACNG6, SPRY3, PGGHG, LOXHD1, CYP3A5, RPL31, PHF5A, ITPK1, COX6C, FAM53C, DDX18, ARID3B, NATD1, FBXL20, CIB1, LATS2, ATP5F1A, KLHDC1, BIN1, C1orf198, TM9SF2, AVIL, SLC25A44, AP1AR, CHPF2, NDUFAB1, ACVR2A, IL1RAP, MKNK1, GNB2, PLPP3, MGAM2, PFDN6, UBXN2B, ASS1, TMEM127, DOCK8, FOS, ARHGAP1, SLC51A, TMEM63C, MERTK, TSSK6, NAPA, RAPGEF1, NAV3, ATG2A, TMOD1, ARID1A, BLOC1S5, CLU, EIF2AK2, CARD6, RPL35, NEDD9, EIF1, CPEB2, MME, SLC22A15, NUAK2, GPRIN1, DCTPP1, PELI2, ETV1, PLEKHM3, OLAH, ATP6V0C, STARD13, TBCA, SDHC, MAFG, IGLL5, MAPKAPK2, WDFY4, FOSL2, LOC102723475, PML, CCT8, SF1, UBN1, TRAF3IP2, ZMIZ1, CTBS, REPS2, DCAF7, TPP1, HIP1, TIMP3, PEG3, PHLPP1, SETD1B, A1BG, SEC16A, ETV6, NUCLEOLIN, RUNX2, H2BC12, SPARC, CBR3, MCTP2, SUMF2, ARHGDIA, SMOC1, PADI2, PRRT2, SEC24D, RALGAPA2, PARL, FRAS1, VNN1, DUSP1, IKZF1, TFAM, ADAMTS2, BLTP1, LXN, SAC3D1, SSH2, FAM241B, SH3PXD2B, CEBPZ, SLA, TMEM144, TBL1X, KREMEN1, TMT1B, FIGN, WIPF1, ACSL1, WWP2, IMPDH1, REL, LYRM2, PSD, IL17RA, SSBP1, PABPC1L, LCP2, FHIP1B, ZNF727, SRCAP, EXT1, HNRNPA1L2, RRP1, SEC14L1, SLC26A8, MST1R, AKT3, TBC1D10B, NAXD, SP1, ABCA1, AGAP2, OPLAH, DYNLRB1, PRKD2, BST1, MARK2, SKAP2, FKBP1A, PPP1R18, BAZ2A, MAPK13, RCOR1, PTP4A1, AKAP13, PRSS22, LRP2, OR56A1, C2CD3, ZNF319, IRF2, DIP2B, SPTY2D1, NDUFB7, BDH2, QPCT, CCNJL, AGBL5, RPS4X, IL18R1, KATNIP, MAST3, CCDC69, SPARCL1, GRAMD1A, FOXP4, INPP5D, SHC1, KLF7, TAF1L, C12orf57, MAU2, ZNF66, RAP1GAP, FAM20A, ACOXL, MUC17, WTIP, KCND1, DOCK4, ARB2A, TRAPPC6A, RMI1, SLC25A15, MEGF9, SNRPD2, KIR2DL3, MRC1, CRTAC1, HNRNPA1, TMEM106A, ALOX5AP, G6PD, TMEM131, CYP2A6, CAV1, ZFHX4, CA1, SEMA4D, OR52K1, MRPS26, ATP11A, RAPGEFL1, RPS27A, LIN7A, LASP1, JAK3, TMEM223, GSK3A, TLR5, IL1R1, BOC, KCTD21, ARPC4-TTLL3, CCDC97, ABR, SPINK2, SLC9A8, CPD, LRRC75A, FBL, WDR3, CYP1A1, LPAR2, ACER1, WDR72, SRP9, INHBB, BUD23, RNPEPL1, COX16, HMBOX1, CXCL16, MAFB, TIMM8A, EFCAB12, ARHGEF2, TET3, RAC2, MEF2D, CD24, CCDC39, TMEM14A, PFKFB2, HEPH, IFITM1, MICAL1, KPNA5, STRADA, PER1, FHOD1, PAIP2B, PATL1, AOC3, MT2A, COMTD1, IGF2R, CCDC9B, FYB1, ATG9A, TMEM160, TTLL3, EVI2B, CST7, CPEB3, FLOT2, TNFAIP3, PTK2B, RANBP6, SLC1A3, LOC124904411, CSKMT, GRB10, MSRA, SRGAP1, TLE4, PPFIA1, RPL22L1, MCTP1, MMP28, ITGAX, STAT5B, PHB1, WNT5A, TMEM128, STEAP4, VWF, FABP4, AIRIM, EEF1A1, CDO1, BHLHA15, RBM3, TMA16, DAAM2, FNDC3B, GBA2, VDR, MAB21L3, TAF6L, RDH5, CEACAM1, FGFR4, TACC1, CCDC152, DNAJC9, MTARC1, MXD1, C1orf226, TDRD9, TMEM185B, SOS2, TLN1, KDM3B, ZNF385A, FCER1G, RPL26, C1RL, RGPD4, APLP2, ARHGEF11, PLA2R1, ZYX, EID2, MRPS23, CARD8, NCSTN, FKBP5, SELENOH, ZHX2, RPS18, ECI1, BICRAL, SIRPB1, SPATA2, USB1, ZNHIT6, CLEC4E, KRT10, DTX3L, NFIL3, MPP7, KIAA0319, CTU2, CLCN4, PRRC2A, PAGR1, SPATC1, RPL22, TIMP1, SCN9A, MAPK14, NECTIN1, RPS16, APPL2, IDS, CTTNBP2, PUS1, NCBP2, LHFPL6, PPP1R12B, CYP4F3, CCT6A, NR1D2, NIP7, MLXIP, CCDC28B, SLC22A4, SUSD6, NME3, THNSL1, SMPDL3A, ST6GALNAC3, CEBPD, FAT2, ZFAND3, EFCAB13, GAB2, ZDHHC18, PNPLA1, MBD6, SVIL, MUC4, NDUFA13, PDHB, NCOA3, CYFIP2, H2BC18, LRRN1, TRMT112, MAML1, HPCAL1, FIZ1, CD55, ZCCHC18, WDTC1, GLOD4, ZNF556, ZDHHC3, ARHGAP24, CENPO, AP5B1, PXN, G0S2, ACTR6, HAL, RTN3, ALOX5, OR2B6, LENG8, HOXB3, PRAM1, ARG1, SLCO4A1, SNRPF, SCML1, KIAA0513, SPTLC2, TERT, NRBF2, CR1, RPS29, PHC2, XYLT1, TP53INP1, C1QB, HNRNPUL1, MCM7, ATP2C2, ANKRD53, KIAA1958, HSPA9, ADAM19, ZBED6, ZNF384, PRKACA, AGTRAP, CEACAM8, P2RY13, NCF1, ATXN1, KIF21B, RPL9, ECE1, FCGR2A, LHX4, OMG, FAM219A, CACNA2D1, TINAGL1, DOCK2, H2AC16, ZDHHC19, TCN1, SULT1B1, KHK, E2F3, SMCR8, ITGA1, SLC22A1, PLCG2, SERPINA1, LOC400499, B3GNT4, PFDN4, IL1RN, GOLGA6L7, SINHCAF, SRSF7, SMDT1, PLAGL1, SIGLEC5, MANSC1, SH3BP2, SSH1, ABCA13, TEF, ALDH1L2, RPS23, RAB27A, EHD1, ALKBH2, SLC12A6, DGKG, C5AR1, ENTHD1, SLC9C2, ACTN1, RPL15, SLIRP, CFAP36, KCNJ15, PLIN4, NDUFB5, H3C12, GPC3, TFAP4, ALOX15B, CDK14, RHOT2, SIPA1L1, LRRFIP1, KIF13A, PRDM1, CIC, MYH9, EEF2, COMMD3, F5, SIN3B, ADD1, LRP10, DDX24, OTUD5, EID1, RPS20, NPIPB9, HSPD1, PTGIS, PTTG2, BRPF3, MAP4K4, SCN2A, PANX2, ANP32E, REM2, SLC48A1, HOXB2, PHF12, GTF2H5, PTPN18, MGAM, ERBB4, UQCRHL, HNRNPDL, DHRSX, ANKRD46, PSMA2, EGFR, ZFP92, CXCR2, VTI1A, NOP16, KTI12, AOAH, ANXA11, SPIN3, CNTNAP3B, DAPK1, PGLYRP1, TSHZ3, WIPF2, GALNS, ETV4, FMNL1, CAMP, TRIAP1, RARA, BCAS3, FMN1, KCNE1, BEX5, SIRPA, BSN, ADTRP, SH3RF3, COL17A1, UBOX5, SNX20, CETN3, CLEC14A, GYG1, PARM1, COX14, H1-6, GCHFR, CYP4B1, NAP1L2, CEP295NL, ANPEP, DOC2B, NSUN7, CKAP4, RING1, ABRACL, CMIP, H3-7, RETREG1, PTPRJ, PADI4, RNF24, ZNF746, ITGA8, XRCC6, CREB5, MRFAP1L2, NDST1, EIF4A2, FGF13, FOXC1, GNPDA2, RAB5B, CFAP92, CTDNEP1, PYGM, B4GALNT2, IFITM2, ZZEF1, TANC2, RSL24D1, KLHL14, GRIN2A, CRISP3, OSGEPL1, RPL39, RPL11, NR2C2, TGOLN2, WDFY3, SP110, HNRNPA0, NDRG2, AKNA, LMOD1, CHP1, PFDN2, RPL13A, NAP1L3, UQCC4, LOC102724594, CREBBP, TAPBP, HP, ZNF609, IRAK3, TRMT1, DHRS9, FAN1, KDM1B, TOMM22, FOXJ2, IRAG1, H6PD, PLAUR, FLG, PYGL, GPS2, SPOCD1, RBM47, LDHB, FTH1, QTGAL, HRH2, INSC, CDA, CERKL, EIF3E, GPR84, STAT3, BASP1, GNG2, USP16, SRPRA, FURIN, HECW2, DPY19L3, TBC1D3L, ELL, ASAH2B, ACAT2, ECHDC3, SLC6A6, KCNN3, MAP1A, RNF213, LSM5, ATP2B4, FAM120A, IL2RG, VPS37B, CELF2, FHIP2A, SEMA4A, HRAS, CA12, THOC5, AIP, CHD7, WAS, RAB14, AOC2, RHOG, COL8A1, APOBEC3A, ZNF341, ELN, MUC5B, KIF3C, CYSTM1, NSG2, NXT1, GPR107, WDR18, MAML3, LOC107983987, CPSF7, RAB5C, MAST1, SS18L2, KISS1R, GTPBP6, EIF4EBP2, IQCN, PMVK, ATG101, S100A11, HDAC7, NDUFA11, SIRPB2, TBKBP1, DPH5, HIPK2, NAA20, MAP2K6, LTV1, MYO5A, ILK, KIAA0040, AARSD1, RAP1GAP2, CHKA, CEACAM4, TCEA3, LILRB3, BMPER, WNK1, TIRAP, DEPDC7, OR52B2, PHACTR1, NEK6, PLXNC1, TRMT10C, PACS1, RPS3, SLC25A34, APOBEC3C, NBEAL2, RPS6, GARIN1A, TMEM126B, GTPBP1, SYNGAP1, RRN3, HSF2, ACVR1, BCL6, DSCAM, SLC11A1, MORN3, NNMT, ZFP36, CSAD, STX3, DOCK5, GPR160, ZNF687, ZNF607, CACNA1E, ASPH, EPS15L1, ADAMTS4, MX2, MAGOHB, PCBP2, MGP, ZNF134, IFI27, NPEPPS, ACTN4, VPS13D, ANAPC11, MOK, BET1L, NOP53, ATF7-NPFF, SH3PXD2A, PCDH8, NPM1, CUX1, CRISPLD2, NHSL2, CNN2, SKIC3, RET, KNOP1, B4GALT1, CFAP298, ANOS1, THOC6, TMEM121B, POLR1C, LTF, CNTNAP3, CYP4F2, CSMD3, SDC1, IL1R2, FGFR3, AP1S1, MED12, CD38, BMX, NSUN2, NUDT12, ARHGAP26, CCNI, DOK2, CCT2, PDK3, DOK3, MYL6B, PI4KA, E2F7, DDX60L, ZBTB16, GPSM3, FLI1, NECAB1, MED26, MAPK1IP1L, ELF4, TADA3, DDR2, ARAP1, MPHOSPH10, APBB1IP, PCNX1, TMED3, OLR1, DNAH7, LYVE1, RAPGEF5, RAB3D, NOD2, H4C4, IQCH, AK6, ARHGAP29, EBNA1BP2, ZNF106, SLX4IP, NMU, RPL14, HRNR, MOB3A, RTP5, MAP3K3, PLCB2, RAD23A, ESF1, FGF14, MMP25, SMAP2, HIGD2B, IGF1R, SLIT1, ST6GALNAC2, CBL, CNTNAP3C, GNL3, ELAPOR1, XPO6, KIAA0319L, MTMR10, RBIS, PPIH, R3HDM2, TET2, ZBTB7B, MPDZ, LOC102724334, SH3BGRL3, TCEAL4, DENND3, ALPL, IRS2, TNFRSF1A, HSPE1, GLI2, SORL1, FGD3, ELMO1, HAGHL, EIF4G3, ITPRIP, LAPTM5, LYN, IL10, HNF1A, BCAM, ABHD4, LHFPL2, KIF20A, MCEMP1, RPL24, ARMCX1, MICOS10, GRINA, CCNK, RASSF3, TP53I11, MRPL50, RRP9, EPHA3, NME1, MSN, C10orf143, JDP2, ERBB3, AMPH, GAS7, RPAIN, DTX4, DIAPH1, FAM227B, FLG2, TIMP2, CAVIN1, PLAU, UBQLN2, RPS15A, RPS28, GATAD2B, RPS21, EID2B, LILRA6, RGL4, FRY, SNRPG, PLXND1, BEX4, AIMP1, TMEM88, NACC2, KIAA0825, UQCRQ, STX11, MET, CCDC102B, TOMM7, MGRN1, EPG5, SMG7, AREG, SMO, PFKFB3, EXOSC5, ALPK1, TMEM186, B4GALT5, CEACAM6, MAP2K3, SERTAD2, DAP, MAPK7, UBE2R2, WDR89, ITGAM, TBC1D3B, NFAM1, GIMAP7, BPI, CSF3R, NADK, ARSA, PIK3R5, CA4, BCCIP, STK32C, ACTB, RNF26, INTS3, HMGN3, STK35, PXK, MYO9B, RESF1, TLE3, MRPS33, NDUFA1, OR52K2, OGFOD2, NUMB, PRKCB, MRTO4, SNAPC1, SMKR1, PILRA, CLEC4D, SIK3, RBM34, UPK3A, MKNK2, S100A8, TRIB1, TCP1, GPER1, PCBP1, KIF1B, TGFA, SF3A1, NIPBL, LILRB2, PEBP1, NLRP1, NR2C2AP, ADIRF, FBRS, KL, LTB4R, WFDC1, MYADM, ROPN1L, TIMM17A, RPL23A, TELO2, DNM2, RPH3A, INHBA, RPL10A, CPE, NOG, ABCG1, PDLIM7, DUSP8, EFEMP1, EBP, ZNF514, PIAS1, GMIP, CDC42EP3, NAT9, MAGEA10, PHACTR2, FOXN3, LSM4, PYURF, VAV3, WASHC2C, ECHS1, HBEGF, THBS1, RPL37A, ACHE, C17orf75, CLEC5A, ST3GAL1, CLTC, CD163, GALNT14, PRTG, GPAT3, KMT2D, SNX27, PPP1R35, AQP9, GRN, PRUNE2, ABAT, FCAR, OSBPL6, PREX1, RASGRP4, OR52B4, IMP3, EEF1B2, AGPAT1, C1orf35, NTRK3, S100A12, PHF2, AGO1, ITGB1BP1, FAM168A, TMIGD3, HIPK1, SIPA1L2, ZNF516, FASTKD2, DNPH1, TMCC3, H4C6, EEF1G, IFITM3, RCN3, ADAR, SSB, QTRT1, TIMM13, SETD5, H2BC17, OXLD1, TPGS1, CFAP54
Column: Table1.XLSX-S_Table_5-Supplementary_Table_5_Differentially_expressed_genes_in_cancer
Caption: Click here for additional data file

Paper: PMC8554330 (part 3 of 3)
